Paper: PMC2764091
Source: Rummagene, which extracts columns of genes from supplementary tables. Genes are given as human symbols even where the study used another organism, and not in the table's order.

Column: pone.0007633.s005.xls-Bibliosphere_E2F_Targets-Symbol
Caption: division, whereas up-regulated genes were related to development, differentiation and death (Figure 7 and **supplementary data S5**)  (0.02 MB XLS)  Click here for additional data file
Genes (50): ADA, AGT, AKR1C1, AKR1C2, ATF5, B4GALT5, BIRC5, BUB1, CACUL1, CCNA1, CCNB2, CCND1, CDH11, CDKN2C, CENPF, CFLAR, CLU, CTSB, DPYD, DRAM1, E2F8, ETV5, EZH2, FGFR1, FOXM1, ID2, ID3, IL6ST, JUN, KIF14, KIF2C, MAP3K5, MAP3K8, MAPK8, MAT2A, MCPH1, MYH10, NUF2, PEG10, PLIN2, PMAIP1, RRM2, RUNX2, SEMA3A, SERTAD1, TENM4, TGFBR2, TOP2A, VEGFA, ZEB1

Column: pone.0007633.s003.xls-ECM_expressed-Unnamed_3
Caption: death (1658 genes, p-value = 8 10−32). Details are given in Figure 1 and **supplementary data S3**  (1.25 MB XLS)  Click here for additional data file
Genes (160): ACAN, ADAMTS1, ADAMTS10, ADAMTS13, ADAMTS2, ADAMTS3, ADAMTS5, ADAMTSL1, ADAMTSL3, ANOS1, BGN, CCN2, CERT1, CHAD, CHI3L1, CILP2, CNMD, COL10A1, COL11A1, COL11A2, COL12A1, COL13A1, COL14A1, COL15A1, COL16A1, COL17A1, COL18A1, COL19A1, COL1A1, COL1A2, COL20A1, COL21A1, COL22A1, COL23A1, COL24A1, COL25A1, COL27A1, COL2A1, COL3A1, COL4A1, COL4A2, COL4A3, COL4A4, COL4A5, COL4A6, COL5A1, COL5A2, COL5A3, COL6A1, COL6A2, COL6A3, COL7A1, COL8A1, COL8A2, COL9A1, COL9A2, COL9A3, COMP, CRTAP, CSPG4, CSPG5, DCN, DMD, DSPP, DST, ECM1, ECM2, EFEMP2, ELN, EMILIN1, EMILIN2, EPYC, FBLN1, FBLN2, FBN1, FBN2, FBN3, FLRT2, FLRT3, FMOD, FN1, GPC1, GPC2, GPC3, GPC4, GPC5, GPC6, HAPLN1, HAPLN3, HAPLN4, HMCN1, HSPG2, LAMA1, LAMA2, LAMA3, LAMA4, LAMA5, LAMB1, LAMB2, LAMB3, LAMC1, LTBP2, LTBP4, LUM, MAGEE1, MATN1, MATN2, MATN3, MFAP1, MFAP2, MFAP3, MFAP4, MFAP5, MGP, MMP1, MMP13, MMP14, MMP16, MMP2, MMP3, NID1, NID2, NTN4, OGN, OMD, POSTN, PRELP, PRG2, PRG3, PRG4, SDC1, SDC2, SDC3, SDC4, SDCBP, SDCBP2, SGCB, SGCD, SGCE, SMC3, SNTB1, SNTB2, SPARC, SPOCK1, SPOCK2, SPOCK3, SPON1, SPON2, SSPN, TFPI2, THBS2, THBS3, THBS4, TIMP1, TIMP2, TIMP3, TIMP4, TNXB, TUFT1, VCAN

Column: pone.0007633.s004.xls-Modulated_Probeset-SYMBOL
Caption: as down-regulated ones (251), with 27 genes showing a fold change greater than 5-fold (**supplementary data S4**)  (0.22 MB XLS)  Click here for additional data file
Genes (380): ABCB9, ABCG1, ABTB2, ABTB3, ACADVL, ACSL5, ACTR2, ADA, ADAM19, ADAMTS1, ADAMTS5, AEBP1, AGT, AGTR2, AK2, AKR1C2, ANGPT2, ANGPTL1, ANKRD28, ANO5, AOC3, AOX1, APLP2, ARHGDIB, ART3, ASNS, ASPA, ASPH, ATF5, B3GALNT2, B3GAT2, B3GLCT, B4GALT5, BCAT1, BEND7, BIRC5, BMP2, BUB1, C1QTNF3, C1R, C1S, C5AR1, CA11, CACUL1, CADM2, CAMK2D, CAPN6, CCDC50, CCNA1, CCNB2, CCND1, CD44, CDC20, CDCA3, CDH11, CDH19, CDKN2C, CENPE, CENPF, CENPH, CFAP70, CFLAR, CH25H, CHD2, CHI3L1, CHMP1B, CHRDL2, CHST3, CKAP2L, CLCC1, CLMP, CLU, CMTM5, CNTN3, COL4A5, COL5A3, COL9A1, COL9A2, COLGALT2, CRLF1, CSPG4, CTDSPL, CTSB, CXADR, CYP26B1, CYP4V2, DCAF12L1, DCAF17, DDIT4L, DEPDC1, DIO2, DKK1, DLGAP5, DMAC1, DOCK4, DOCK8, DPM1, DPT, DPYD, DRAM1, DUSP6, E2F8, EFNB2, EIF4A2, ELL2, ELP5, ENAM, ENDOD1, ENPP4, EPHA5, ETV1, ETV5, EXOC6B, EXTL1, EZH2, F2RL1, FAM107B, FAM20A, FAM217B, FGF13, FGF9, FGFBP2, FGFR1, FGG, FOSL2, FOXM1, FYB1, GALNT15, GALNT3, GAREM1, GATB, GEM, GIGYF2, GLCCI1, GLIPR1, GNG12, GPM6B, GPR87, GPRC5B, GYG2, GYS1, HAS3, HHIP, HHIPL2, HLA-B, HLA-E, HMMR, HMOX1, HRH1, HS3ST3A1, HS3ST3B1, HS6ST2, HSPA1A, ID2, ID3, IER5L, IFT74, IL26, IL6ST, IQGAP3, ITCH, ITGA6, ITGA7, ITIH5, JADE1, JUN, KANSL1, KCNG1, KIAA1549, KIF13B, KIF14, KIF15, KIF1B, KIF23, KIF2C, KIFC1, KMT5B, KNL1, KRR1, LAMP3, LCTL, LDLR, LETM2, LHX9, LIX1, LPCAT1, LPIN1, LPL, LRRC8C, LRRK1, LSP1, LYN, LYRM7, MAD2L1, MAP2K6, MAP3K20, MAP3K5, MAP3K8, MAPK8, MAT2A, MATN1, MCPH1, MED18, MEGF10, MEGF9, MGAT4A, MGST1, MITF, MLLT11, MMD, MMP16, MND1, MPHOSPH9, MREG, MST1, MTMR1, MTSS1, MYH10, MYO1E, MYORG, NAALAD2, NACC2, NAIP, NAMPT, NCAM1, NCAPG, NDC80, NEDD4L, NEK2, NETO2, NEXN, NFIA, NKX3-2, NME1, NMU, NOG, NOP16, NOVA1, NPC1, NREP, NSUN6, NUF2, NUP50, NUSAP1, OIP5, OSMR, PALM2AKAP2, PAPPA2, PAPSS2, PBK, PCDH8, PCDHB6, PCDHGC3, PCLAF, PCSK2, PDE4DIP, PDE8B, PECR, PEG10, PEX6, PHYH, PIK3R1, PITX1, PLAC1, PLCB4, PLCG2, PLD3, PLIN2, PLXDC1, PMAIP1, POSTN, PPID, PPP1R1B, PPP2R3B, PPT1, PRC1, PROM1, PSMB7, PTGFR, PTPRG, RAB11FIP4, RAB23, RASL12, RCSD1, RGMB, RGS16, RND3, RNF32, RPL31, RPS23, RRM2, RSRP1, RUBCNL, RUNX2, SBNO2, SCARB1, SCN3A, SCUBE2, SDK2, SEMA3A, SEPTIN6, SERINC5, SERPINA5, SERPINB9, SERTAD1, SERTAD4, SH3KBP1, SH3RF2, SHISA2, SLC14A1, SLC16A14, SLC16A3, SLC16A7, SLC26A2, SLC35D1, SLC38A4, SLC6A15, SLC7A11, SLC7A5, SLC7A8, SLPI, SMTN, SNX22, SORL1, SOX8, SPA17, SPATA17, SPC25, SPIDR, SPX, SSPN, ST8SIA4, STEAP4, STING1, STK17B, STRIP2, STS, SUPT3H, TACC3, TCFL5, TENM4, TENT5B, TGFBR2, TGS1, THSD7A, TIAM2, TMED5, TMEM131L, TNFAIP6, TOP2A, TPI1, TPP1, TRAM2, TRIM38, TRIM59, TRIM9, TSLIG3A, TSPAN5, UBTF, UHMK1, USP31, USP34, VEGFA, VIT, VMP1, VPS26C, WDFY1, WDR86, WFDC1, WWP2, XYLT1, ZCCHC2, ZEB1, ZFY, ZNF281, ZNF286A, ZNF367, ZNF697, ZNF83, ZYX

Column: pone.0007633.s004.xls-Cell_cycle-Unnamed_4
Caption: as down-regulated ones (251), with 27 genes showing a fold change greater than 5-fold (**supplementary data S4**)  (0.22 MB XLS)  Click here for additional data file
Genes (35): BCAT1, BIRC5, BUB1, CCNA1, CCNB2, CCND1, CDC20, CDKN2C, CENPH, DLGAP5, DYNC1I2, E2F8, KIF14, KIF15, KIF23, KIF2C, MAD2L1, MPHOSPH9, MTSS1, NCAPG, NDC80, NEK2, NFIA, NUF2, NUSAP1, PBK, PPP2R3B, PRC1, PSMB7, RRM2, SEPTIN6, SERTAD1, SPC25, TOP2A, UHMK1

Column: pone.0007633.s004.xls-ECM-Unnamed_5
Caption: as down-regulated ones (251), with 27 genes showing a fold change greater than 5-fold (**supplementary data S4**)  (0.22 MB XLS)  Click here for additional data file
Genes (34): ADAM19, ADAMTS1, ADAMTS5, B3GALNT2, B3GAT2, B3GLCT, B4GALT5, CHI3L1, CHST3, COL4A5, COL5A3, COL9A2, COLGALT2, DPM1, DPT, EXTL1, GALNT15, GALNT3, HAS3, HS3ST3A1, HS3ST3B1, HS6ST2, ITIH5, MATN1, MGAT4A, PAPPA2, PAPSS2, POSTN, SLC26A2, SLC35D1, SLC7A11, ST8SIA4, TNFAIP6, XYLT1

Column: pone.0007633.s004.xls-Cytoskeleton-Unnamed_7
Caption: as down-regulated ones (251), with 27 genes showing a fold change greater than 5-fold (**supplementary data S4**)  (0.22 MB XLS)  Click here for additional data file
Genes (39): ACTR2, ARHGDIB, BIRC5, BUB1, CENPE, CENPH, DYNC1I2, FGF13, FGF9, FGFR1, FHDC1, FYB1, GEM, GNG12, IQGAP3, ITGA6, ITGA7, KIF13B, KIF14, KIF15, KIF1B, KIF23, KIF2C, KIFC1, LSP1, MTSS1, MYH10, MYO1E, NDC80, NEK2, NEXN, NUF2, NUSAP1, PALM2AKAP2, PIK3R1, PRC1, RND3, SMTN, TIAM2

Column: pone.0007633.s004.xls-Cell_interactions-Unnamed_7
Caption: as down-regulated ones (251), with 27 genes showing a fold change greater than 5-fold (**supplementary data S4**)  (0.22 MB XLS)  Click here for additional data file
Genes (37): AGT, AOC3, APLP2, ARHGDIB, CD44, CDH11, CDH19, CLU, CNTN3, CSPG4, CXADR, EFNB2, FYB1, HLA-E, IL26, ITGA6, ITGA7, JUN, MAP3K20, MAPK8, MYH10, NCAM1, PCDH8, PCDHB6, PIK3R1, PROM1, RGMB, RND3, SCARB1, SEMA3A, SERPINA5, SPA17, SSPN, ST8SIA4, TSPAN5, VEGFA, ZYX

Column: pone.0007633.s004.xls-Signal_transduction-Unnamed_3
Caption: as down-regulated ones (251), with 27 genes showing a fold change greater than 5-fold (**supplementary data S4**)  (0.22 MB XLS)  Click here for additional data file
Genes (36): ANGPT2, ANGPTL1, CAMK2D, CCND1, CHRDL2, CLU, DKK1, DUSP6, FGF13, FGF9, FGFR1, GNG12, HHIP, HRH1, HSPA1A, ID2, ID3, IL26, IL6ST, JUN, MAP2K6, MAP3K20, MAP3K5, MAP3K8, MAPK8, NOG, OSMR, PIK3R1, PLCB4, PLCG2, PPID, PTGFR, RAB23, TGFBR2, USP31, VEGFA

Column: pone.0007633.s004.xls-Modulated_TF-Unnamed_5
Caption: as down-regulated ones (251), with 27 genes showing a fold change greater than 5-fold (**supplementary data S4**)  (0.22 MB XLS)  Click here for additional data file
Genes (29): ATF5, CEBPD, E2F8, ELL2, ETV1, ETV5, EZH2, FOSL2, FOXM1, ID2, ID3, JUN, LHX9, MITF, NFIA, NKX3-2, PITX1, RUNX2, SERTAD1, SOX8, SUPT3H, TCFL5, TGS1, UBTF, ZEB1, ZNF281, ZNF286A, ZNF367, ZNF616

Column: pone.0007633.s008.xls-Immunocytochemistry-Antibody
Caption: signaling and ANGPT2 (angiogenesis). Protein detection was consistent with expression data (Figure 9 and **supplementary data S8**)  (3.27 MB XLS)  Click here for additional data file
Genes (9): CHST3, FOSL2, ID3, IFT74, KIF14, KIF2C, RUNX2, SOX8, SPARC
